Paper: PMC6035200
Source: Rummagene, which extracts columns of genes from supplementary tables. Genes are given as human symbols even where the study used another organism, and not in the table's order.

Column: 41416_2018_144_MOESM5_ESM.xlsx-Table_S5-Supplementary_Table_S5_Mφ-_or_TC-PD-L1-related_genes
Caption: downregulated across these groups, which represented Mφ-PD-L1-related genes (Fig. 5a, top and Supplementary Table **S5**)  Supplementary Table S5
Genes (62): A1CF ABR ACADSB ACAP1 ACOXL ACSS1 ADA ADAM8 ADHFE1 ADPRH AIF1 AIG1 AIM2 AKAP7 AKNA ALOX5 ALOX5AP AMPD3 ANKDD1A ANKRD22 AP1S3 APOBEC3C APOBEC3F APOBEC3G APOBR ARHGAP25 ARHGAP9 ARHGDIB ARL4C AS3MT ASB2 ASPHD2 ATP2A3 AZIN2 BANK1 BASP1 BATF BCL11B BCL2A1 BDH1 BHLHE41 BIN2 BLVRA BPHL BRWD1 BTK C12orf75 C16orf54 C1QA C1QB C1QC C1orf115 C1orf54 C21orf91 CAPG CARD9 CASP1 CDK20 COQ8A MCUB MTARC1 NICOL1

Column: 41416_2018_144_MOESM5_ESM.xlsx-Table_S5-Unnamed_1
Caption: downregulated across these groups, which represented Mφ-PD-L1-related genes (Fig. 5a, top and Supplementary Table **S5**)  Supplementary Table S5
Genes (64): ADA2 CCDC88B CCL3 CCL3L3 CCL4L2 CCL5 CCR1 CCR10 CCR2 CCR5 CD19 CD2 CD244 CD247 CD27 CD300LF CD37 CD38 CD3D CD3G CD4 CD44 CD48 CD5 CD52 CD53 CD6 CD69 CD70 CD72 CD74 CD83 CD84 CD8A CD8B CD96 CELF2 CFD CHAD CHN2 CHST4 CHST6 CIITA CLIC3 CLIC6 CLMN CMKLR1 COBL CORO1A COTL1 CPB2 CPNE5 CR1 CRTAM CST7 CTLA4 CTSC CXCL1 CXCL13 CXCL8 CXCL9 CXCR3 CXCR4 GLYCTK

Column: 41416_2018_144_MOESM5_ESM.xlsx-Table_S5-Unnamed_2
Caption: downregulated across these groups, which represented Mφ-PD-L1-related genes (Fig. 5a, top and Supplementary Table **S5**)  Supplementary Table S5
Genes (64): ATOSB CALHM6 CXCR6 CXorf65 CYB561 CYB561D2 CYB5R2 CYBB CYP51A1 CYRIA CYTH4 CYTIP DAPP1 DENND1C DENND2D DGKA DHRS12 DLC1 DNAAF4 DOCK10 DOCK2 DOCK8 DOK2 DOK3 DRAM1 EAF2 ECM2 EGFL6 EMP3 EOMES EPB41L3 EPB41L4B EPSTI1 EVI2A EVI2B F10 F5 FAHD2A FAM78A FAR1 FASLG FCGR2A FCGR2B FCHO1 FCRL3 FCRL5 FERMT3 FGD3 FGL2 FGR FMNL1 FMO4 FMO5 FOXN3 FPR1 GP1BB HLF LIX1L NIBAN1 RIPOR2 TASL TENT5C TKFC TOGARAM2

Column: 41416_2018_144_MOESM5_ESM.xlsx-Table_S5-Unnamed_3
Caption: downregulated across these groups, which represented Mφ-PD-L1-related genes (Fig. 5a, top and Supplementary Table **S5**)  Supplementary Table S5
Genes (64): ARHGAP45 FPR3 FUT8 FYB1 FZD2 G6PC1 GAB3 GALC GBP4 GBP5 GCNT1 GJB1 GLIPR1 GLIPR2 GMFG GMIP GNB4 GNB5 GNGT2 GNLY GPNMB GPR132 GPR171 GPR18 GPR183 GPR65 GRIN3A GZMA GZMB GZMH HAAO HAPLN3 HAVCR2 HCLS1 HCST HIVEP3 HK2 HLA-DMB HLA-DOA HLA-DOB HLA-DPA1 HLA-DPB1 HLA-DQA1 HLA-DQA2 HLA-DQB1 HLA-DRA HLA-DRB4 HLF HMOX1 HNMT HOPX HSH2D HTRA4 HVCN1 ICAM4 ICOS IER3 IFI16 IFI27L2 IGFLR1 JCHAIN MTURN NEFH NLRP5

Column: 41416_2018_144_MOESM5_ESM.xlsx-Table_S5-Unnamed_4
Caption: downregulated across these groups, which represented Mφ-PD-L1-related genes (Fig. 5a, top and Supplementary Table **S5**)  Supplementary Table S5
Genes (65): IGLL1 IGLL5 IGSF6 IKZF1 IKZF3 IL10RA IL15 IL18 IL1R2 IL21R IL2RA IL2RB IL2RG IL4I1 IMPDH1 INPP5D IRF2BP2 IRF4 IRS1 ITGA4 ITGAX ITGB2 ITGB7 ITK ITM2A ITPRIPL1 IYD JAK2 JAK3 JAKMIP1 KANK1 KCNA3 KCNAB2 KCNJ10 KCNK6 KCNN4 KIR2DS2 KLHDC2 KLHDC7B KLHL6 KLRC1 KLRC4 KLRD1 L3MBTL4 LAG3 LAIR1 LAIR2 LAMP3 LAMP5 LAPTM5 LAT2 LAX1 LCK LCP1 LCP2 LEPR LGALS1 LGALS9C LILRA3 LILRB1 LILRB2 LILRB3 OSCP1 SAA1 SAA2

Column: 41416_2018_144_MOESM5_ESM.xlsx-Table_S5-Unnamed_5
Caption: downregulated across these groups, which represented Mφ-PD-L1-related genes (Fig. 5a, top and Supplementary Table **S5**)  Supplementary Table S5
Genes (60): CGAS IRAG2 LILRB4 LRP5 LRRC25 LRRC8B LRRC8C LSP1 LSS LY75 LY86 MAOB MCOLN2 MCTP2 MEI1 MIA3 MICAL1 MICAL3 MLLT3 MMP12 MMP25 MMP9 MNDA MPPED1 MST1 MST1R MX2 MXI1 MYH7B MYO1F MYO1G MYO5A MZB1 NCF1 NCF2 NCF4 NEDD4L NFAM1 NFE2L3 NFKBID NGEF NKG7 NLRC3 NLRP3 NTNG2 NXPE3 NYX OAS2 OR6K2 OSM OTX1 P2RX5 P2RY10 PAH PANK1 PARVG PBX4 SLC39A4 SLFN12 SYT12

Column: 41416_2018_144_MOESM5_ESM.xlsx-Table_S5-Unnamed_6
Caption: downregulated across these groups, which represented Mφ-PD-L1-related genes (Fig. 5a, top and Supplementary Table **S5**)  Supplementary Table S5
Genes (64): PCED1B PCK1 PCNX2 PDCD1 PHLPP1 PHYH PIGV PIK3CD PIK3CG PIM2 PLA2G12B PLA2G7 PLAU PLCB2 PLEK PLEKHA2 PLEKHN1 PLEKHO1 PLXDC2 PMAIP1 PNOC POU2AF1 PPM1K PRDM1 PRDM8 PRF1 PRKAB2 PTAFR PTCRA PTGER4 PTPN22 PTPN7 PTPRC PTPRCAP PVRIG PYHIN1 RAB31 RAB33A RAB38 RAB42 RAC2 RAPH1 RARRES1 RASAL3 RASGRP1 RASSF5 RBFOX2 RGL4 RGS1 RGS10 RHOH RHPN1 RILPL2 RMND5A RNASE6 RUNX1 RUNX2 RUNX3 S100A11 S100A4 S100A6 S100A9 TMEM64 VAC14

Column: 41416_2018_144_MOESM5_ESM.xlsx-Table_S5-Unnamed_7
Caption: downregulated across these groups, which represented Mφ-PD-L1-related genes (Fig. 5a, top and Supplementary Table **S5**)  Supplementary Table S5
Genes (60): S1PR4 SAMD9 SAMD9L SAP30L SARDH SASH3 SCIMP SCPEP1 SEL1L3 SELL SEMA4D SERPINB9 SERPIND1 SFMBT2 SH2D1A SH2D2A SH3BGRL SH3BGRL2 SH3BP4 SIDT1 SIGLEC10 SIRPG SIRT5 SIT1 SIX1 SLA SLA2 SLAMF7 SLAMF8 SLC15A3 SLC16A3 SLC22A3 SLC25A13 SLC2A3 SLC35F2 SLC37A2 SLC7A7 SLC9B2 SLCO1B1 SLFN12 SLFN13 SMOC1 SMPDL3B SMR3A SNAI3 SOCS3 SORBS2 SORD SOWAHD SP110 SP140 SPAG4 SPI1 SPOCK2 SPP2 SRGN ST13 ST8SIA4 STK17B TAGAP

Column: 41416_2018_144_MOESM5_ESM.xlsx-Table_S5-Unnamed_8
Caption: downregulated across these groups, which represented Mφ-PD-L1-related genes (Fig. 5a, top and Supplementary Table **S5**)  Supplementary Table S5
Genes (58): TANC2 TAP1 TAP2 TBC1D10C TBL1X TBX21 TEF TEP1 TFEC THBS4 THEMIS TIFAB TIGIT TIPE2 TLCD4 TLR6 TLR8 TMC8 TMEM154 TMEM156 TMEM187 TMEM229B TMEM238 TMEM63C TMSB10 TMTC2 TNF TNFAIP2 TNFAIP8 TNFRSF8 TNFRSF9 TNFSF13B TNRC18 TRAF3IP3 TRAT1 TRPM2 TSPAN9 TTC33 TTC38 TXNDC5 TYROBP UBASH3A UCP2 UNC13D VASH1 VAV1 WARS1 WDFY4 WIPF1 XYLB ZAP70 ZBED2 ZBP1 ZBTB32 ZCCHC14 ZNF215 ZNF714 ZNF831
